Source: Rummagene, which extracts columns of genes from supplementary tables. Genes are given as human symbols even where the study used another organism, and not in the table's order.

Genes (9): FAU, HTR1E, RPS23, RPS24, RPS25, RPS26, RPS27, RPS28, RPS29
Column: Data_Sheet_1.PDF-4-Statement

Paper: PMC12846958
